Paper: PMC8584163
Source: Rummagene, which extracts columns of genes from supplementary tables. Genes are given as human symbols even where the study used another organism, and not in the table's order.

Column: ijms-22-11803.nxml--aGPCR
Caption: 2 to the level system (Figure 4) and provide a revised nomenclature of aGPCRs (**Table 2**)  Proposed nomenclature of human aGPCRs based on phylogenetic clustering in vertebrates. The old and new nomenclatures of human aGPCRs are given. Revised names which are different to the previous annotation [9] are marked in grey. * pseudogene in humanADGRAADGRA3ADGRA2ADGRBADGRB3ADGRB2ADGRCADGRC2ADGRC3ADGRDADGRD2ADGREADGRFADGRF1ADGRF5ADGRF2ADGRF4ADGRGADGRG6ADGRG4ADGRG3ADGRG1ADGRG5ADGRLADGRL2ADGRL3ADGRL4ADGRE5ADGRE1ADGRE2ADGRE3(ADGRE4)ADGRV
Genes (31): ADGRB1 ADGRF1 ADGRD1 ADGRA3 ADGRB3 CELSR1 ADGRE3 ADGRD2 ADGRA1 ADGRG1 ADGRE2 CELSR2 CELSR3 ADGRG3 ADGRF4 ADGRB2 ADGRV1 ADGRG7 ADGRE5 ADGRG2 ADGRG6 ADGRF3 ADGRG5 ADGRF5 ADGRA2 ADGRL2 ADGRL1 ADGRL3 ADGRG4 ADGRL4 ADGRE1

Column: ijms-22-11803.nxml--Human_aGPCR_Nomenclature_V3_0
Genes (21): CELSR3 ADGRB1 ADGRL3 ADGRG1 ADGRA2 ADGRA3 ADGRL4 ADGRV1 CELSR1 ADGRL2 ADGRB3 ADGRA1 ADGRB2 ADGRG2 ADGRE1 ADGRF1 ADGRG3 ADGRD2 ADGRL1 ADGRD1 CELSR2

Column: ijms-22-11803.nxml--New_aGPCR_Family_Nomenclature_V3_0
Genes (22): ADGRF1 ADGRG1 ADGRL3 CELSR3 ADGRD2 ADGRF4 ADGRB2 ADGRG6 ADGRG5 ADGRL4 ADGRG4 ADGRA3 CELSR2 ADGRA2 ADGRB3 ADGRE3 ADGRE2 ADGRE1 ADGRG3 ADGRE5 ADGRL2 ADGRF5
